Paper: PMC10929823 (part 2 of 2)
Source: Rummagene, which extracts columns of genes from supplementary tables. Genes are given as human symbols even where the study used another organism, and not in the table's order.

Column: aging-16-205567-s003.xlsx-Supplementary_Table_4-Unnamed_3
Genes (2264): ABAT ABCA1 ABCA8 ABCC5 ABCE1 ABCG2 ABHD2 ABHD3 ABI2 ABL1 ACACA ACADM ACBD5 ACCS ACER3 ACOX1 ACSL3 ACTR1A ACTR2 ACTR3 ACVR2A ACVR2B ADAM10 ADAM12 ADAM17 ADAM22 ADAMTS19 ADAMTS5 ADAMTS6 ADARB1 ADCY9 ADD1 ADD3 ADH5 ADIPOR1 ADNP2 ADO AFAP1 AFDN AFF1 AFG2A AGAP1 AGFG1 AGFG2 AGL AGO1 AGO4 AGTPBP1 AHRR AIDA AK9 AKAP1 AKAP13 AKAP5 AKAP9 AKR7A2 AKT2 AKTIP ALDH1A1 ALDH1A2 ALDH1B1 AMMECR1 AMMECR1L AMZ1 ANAPC16 ANGPTL2 ANKFY1 ANKHD1 ANKIB1 ANKLE2 ANKRD10 ANKRD17 ANKRD27 ANKRD28 ANKRD50 ANKRD52 ANKS1B ANP32B ANXA1 ANXA3 AP1AR AP1G1 AP1M1 AP1S3 AP2A1 AP2B1 AP3M1 AP5B1 APAF1 APLN APLP2 APOL2 APOLD1 APPBP2 APPL1 AQP3 ARAF ARAP2 ARB2A AREL1 ARF1 ARF4 ARHGAP11A ARHGAP12 ARHGAP19 ARHGAP28 ARHGAP42 ARHGEF10 ARHGEF12 ARHGEF37 ARHGEF7 ARID1A ARID2 ARK2C ARK2N ARL13B ARL4A ARL4D ARL5A ARL6IP1 ARL6IP5 ARMC1 ARNT ARPIN ARPP19 ARRDC4 ARSB ASB6 ASB7 ASCC3 ASH1L ASPH ASXL3 ATAD2B ATF2 ATF3 ATF4 ATF6 ATF7 ATF7IP2 ATG4A ATG7 ATL2 ATOSA ATP10D ATP13A2 ATP1A1 ATP1B1 ATP2A3 ATP2B4 ATP6AP1 ATP6V1E1 ATP7A ATP9A ATRNL1 ATXN1 ATXN7L1 AUTS2 AXIN2 AZI2 B3GALNT2 B3GLCT B3GNT3 B3GNT5 BAG3 BAG5 BAHD1 BAIAP2 BAZ2B BBC3 BBS4 BBX BCAT1 BCAT2 BCHE BCL11A BCL2 BCL2L11 BCL2L2 BCL7B BCL9 BCOR BEGAIN BHLHE40 BICD2 BICDL1 BLTP1 BMERB1 BMF BMI1 BMP2K BMP6 BMPR2 BNIP3L BOD1L1 BORCS6 BPNT2 BRAF BRCA1 BRD1 BRD8 BRD9 BRIX1 BRK1 BRWD1 BRWD3 BSDC1 BTBD3 BTF3L4 BTN3A2 BZW1 C12orf76 C18orf32 C19orf12 C1orf115 C1orf198 C1orf226 C21orf91 C22orf39 C2CD2 C2CD4A C3orf70 C5orf15 C5orf22 C5orf24 C6orf89 C8orf33 CA12 CABYR CACNB3 CADM2 CALB2 CALM1 CAMK1D CAMKK2 CAMSAP2 CAMTA1 CAND1 CANX CAP1 CAPN7 CAPRIN1 CAPRIN2 CARD8 CARM1 CASP10 CASP3 CASZ1 CAV2 CAVIN3 CBFB CBL CBLB CBLL1 CBR4 CBX2 CBX5 CCDC117 CCDC126 CCDC150 CCDC18 CCDC50 CCDC88A CCL28 CCN1 CCN2 CCNC CCND1 CCND2 CCNG2 CCNT2 CCP110 CCSAP CCSER1 CCSER2 CCT4 CCT5 CD164 CD2AP CD4 CD44 CD47 CD83 CD84 CD93 CD99L2 CDC34 CDC40 CDC42BPA CDC42EP3 CDC42EP4 CDC42SE2 CDCA7L CDH2 CDK1 CDK17 CDK19 CDK2 CDK5R1 CDK6 CDK8 CDKN1B CDKN1C CDKN2B CDON CDR2L CDS1 CDS2 CDV3 CEBPG CEMIP2 CENPA CENPC CENPM CENPN CENPQ CEP295 CEP350 CEP55 CEP68 CEP72 CEP83 CERS1 CERS2 CETN3 CFAP263 CFAP418 CGGBP1 CHD5 CHD6 CHD7 CHD8 CHERP CHIC1 CHKA CHMP3 CHMP4B CHN1 CHRAC1 CHST3 CHSY1 CHURC1 CIAPIN1 CILK1 CIP2A CIT CITED2 CLASP1 CLCN5 CLDN1 CLDN11 CLDN12 CLDND1 CLEC17A CLGN CLIC2 CLIC4 CLINT1 CLN8 CLPB CLSTN1 CLSTN2 CMIP CMTM3 CMTM4 CMTM6 CMTM8 CNIH3 CNKSR3 CNNM2 CNNM3 CNNM4 CNOT1 CNOT2 CNOT4 CNOT6 CNOT6L CNOT7 CNPY4 CNR1 CNTF COA7 COBLL1 COG2 COG5 COL4A4 COMMD5 COMMD9 COPZ1 CORO1C COX15 COX7A2L CPEB3 CPEB4 CPNE8 CPS1 CPSF6 CPT2 CRABP2 CRAMP1 CRCP CREB1 CREB5 CREBL2 CREBZF CRKL CRTC3 CRY1 CRY2 CRYBG3 CSDE1 CSF3 CSNK1A1 CSNK1G1 CSNK2A1 CSPP1 CSTF2T CTCF CTDSPL2 CTIF CTNNB1 CTPS2 CTSB CTSC CTTN CUEDC1 CUL5 CUX1 CWF19L1 CXADR CXCL12 CYB561 CYB5R1 CYLD CYP1B1 CYP24A1 CYP4F11 CYTH3 DAAM1 DACH1 DBN1 DBT DCAF12 DCAF7 DCBLD2 DCLK1 DCLRE1A DCP2 DCTN5 DCUN1D1 DCUN1D4 DDHD2 DDIT4 DDR1 DDX17 DDX18 DDX19A DDX20 DDX21 DDX3X DDX3Y DDX42 DDX46 DDX52 DDX6 DENND1B DENND2B DENND3 DENND5B DEPDC1 DERL1 DERL2 DGCR8 DGKE DGKH DHCR24 DHDDS DHTKD1 DHX15 DHX35 DICER1 DIDO1 DIP2B DIRAS1 DIRAS3 DIS3 DISP2 DKK2 DLD DLGAP2 DLST DMPK DNAJB12 DNAJB14 DNAJB4 DNAJB6 DNAJC10 DNAJC14 DNAJC18 DNAJC30 DNAJC5 DNAJC6 DNAL1 DNM1L DOCK10 DPH6 DPP8 DPY19L1 DPY19L3 DPY19L4 DPYSL2 DPYSL3 DSCC1 DSG2 DTD2 DTX3 DUSP18 DUSP19 DVL2 DYNC1LI2 DYNC2I1 DYRK1A DYRK2 E2F2 E2F3 E2F7 EAF1 EBF3 ECPAS ECT2 EDEM1 EDEM3 EEF1AKMT2 EEIG1 EFCAB14 EFNA1 EFNB2 EFR3A EGFR EHMT1 EIF1 EIF1AD EIF1AX EIF2AK1 EIF2AK3 EIF2S3 EIF3J EIF5 EIF5A2 ELAPOR2 ELAVL2 ELF4 ELK4 ELL2 ELL3 ELP4 EMC8 EML4 EMP1 EMSY EN1 ENAH ENC1 ENOX1 ENPP5 ENTPD7 EOGT EPG5 EPM2AIP1 EPS15 ERBB3 ERBB4 ERCC4 ERCC6 ERI2 ERMP1 ESCO1 ESR1 ESS2 ESYT1 ESYT2 ETFBKMT ETS1 ETS2 ETV3 ETV5 EVC EVI2A EVI5 EXOC2 EXOC8 EXOSC2 EXOSC6 EXTL3 F8A1 FAABTP FADS1 FAF2 FAM114A2 FAM120A FAM13A FAM167A FAM193A FAM199X FAM217B FAM219A FAM219B FAM222B FAM53B FAM81A FANCA FANCD2 FAT2 FAXDC2 FBLN1 FBLN7 FBN1 FBN2 FBXL20 FBXO11 FBXO22 FBXO28 FBXO7 FBXO8 FBXO9 FBXW8 FCF1 FCHO2 FEM1C FER FERMT1 FERMT2 FEZ2 FGA FGF2 FGF5 FHIP2A FIGN FIGNL1 FIZ1 FKBP9 FKTN FLOT2 FLRT2 FMR1 FNBP1L FNDC3A FNDC3B FNIP1 FNIP2 FNTA FOS FOSL2 FOXJ3 FOXN2 FOXO3 FOXP1 FOXP2 FPGT FRAT2 FREM2 FRK FRMD6 FRS2 FUCA2 FUS FUT1 FYTTD1 FZD3 FZD4 G2E3 G3BP2 GAB1 GABBR2 GABPA GABRA1 GALNS GALNT10 GALNT3 GALNT7 GAS1 GATA4 GATAD1 GATD3 GBE1 GBP4 GBX2 GDA GDAP1 GDI2 GEMIN2 GGA2 GGA3 GGCT GHR GID8 GIGYF1 GIGYF2 GIT1 GJB2 GJC3 GK5 GLI2 GLI3 GLIS3 GLMN GLOD4 GLRX5 GLS GMFB GMNN GNA13 GNAI2 GNAI3 GNB1 GNB4 GNB5 GNG12 GNS GOLGA1 GOLGA4 GOLGA7 GOLM2 GOLPH3L GON7 GOPC GOSR1 GPALPP1 GPAM GPAT2 GPATCH2L GPBP1 GPCPD1 GPD2 GPM6A GPR107 GPR137B GPR68 GPT2 GRB10 GREB1 GREM2 GRHL1 GRIA2 GRM4 GSE1 GSTA4 GTF2A1 GTF2A2 GTF2B GTF2E1 GTF3C6 GUCY1A2 GUF1 H1-0 H1-10 H2AC11 H3-3A HABP4 HAPSTR1 HARS2 HAS3 HAUS3 HAUS8 HCN3 HDAC4 HDAC6 HDGF HDHD2 HDX HECTD2 HEG1 HELLS HERC2 HES4 HES6 HEXIM1 HIF1AN HIPK1 HIPK2 HIPK3 HK2 HLTF HMBOX1 HMGB2 HMGB3 HMGCR HNF1A HNMT HNRNPA0 HNRNPA1 HNRNPA3 HNRNPD HNRNPH2 HNRNPH3 HNRNPU HOMER1 HOMEZ HOOK1 HOOK3 HOXA7 HOXB7 HOXB9 HOXC10 HOXD10 HP1BP3 HS3ST3B1 HS6ST1 HS6ST2 HS6ST3 HSPA8 HTN1 HTT HUS1 HYOU1 IAH1 IBA57 ICAM1 IFIT2 IFIT5 IFNGR1 IFRD1 IFT20 IGDCC3 IGF1 IGF1R IGF2BP2 IGFBP4 IGSF3 IKZF4 IKZF5 IL13RA1 IL17RB IL1RAP INCENP ING3 INO80D INPP4B INPP5A INSIG1 INSIG2 INSM1 INTS2 IP6K1 IPO5 IPO9 IQCJ-SCHIP1 IQGAP1 IRAK1 IRF2 IRF3 IRF4 IRGQ IRS1 IRX5 ISCA1 IST1 ITGA2 ITGA3 ITGA6 ITGB8 ITPR1 ITPR3 ITSN1 JAK3 JAM3 JCAD JHY JMY JPH3 KANSL1 KARS1 KAT14 KAT6B KATNBL1 KBTBD6 KBTBD8 KCNH1 KCNMB4 KCTD10 KCTD12 KCTD2 KCTD20 KCTD21 KCTD6 KDELR2 KDM2A KDM5B KDM6A KDM7A KDR KDSR KIAA0040 KIAA0232 KIAA0513 KIAA1549L KIF14 KIF15 KIF16B KIF1B KIF20A KIF3B KIF5C KIT KLC1 KLC4 KLF12 KLF3 KLF7 KLF8 KLF9 KLHDC10 KLHDC3 KLHL18 KLHL21 KLHL24 KLHL28 KLHL8 KMT2A KMT2C KMT5B KPNA1 KPNA2 KPNA4 KPNA6 KRABD5 KRIT1 KSR1 KYNU LACC1 LAMB3 LANCL1 LARP1 LARP4 LBH LBR LCLAT1 LCOR LCP1 LDLR LDLRAP1 LFNG LGALSL LHFPL2 LIFR LIX1L LMAN2L LMBR1 LMBRD2 LMO4 LNPEP LNPK LNX2 LONRF2 LPCAT1 LPCAT2 LPGAT1 LPP LRATD2 LRP10 LRP6 LRRC3 LRRC58 LRSAM1 LSG1 LSM14A LTBP2 LTO1 LUC7L3 LUZP2 LY6E LY9 LYN LYPD6 LYPLA1 LYRM2 LYRM4 LYRM7 LYSMD1 LYSMD2 LYST M6PR MACIR MACO1 MAGI1 MAL2 MALSU1 MAML1 MANEAL MAP1LC3B MAP2K4 MAP3K10 MAP3K2 MAP3K20 MAP3K3 MAP3K8 MAP3K9 MAP4 MAP4K4 MAP4K5 MAP9 MAPK1 MAPK1IP1L MAPK8 MAPKAP1 MAPRE1 MAPRE2 MARCKS MARF1 MARK1 MARS2 MARVELD2 MAT2A MATCAP2 MAU2 MBD2 MBD6 MBNL1 MBP MBTD1 MCC MCFD2 MCM10 MCMBP MCMDC2 MCOLN3 MCU MDM2 MDM4 MED1 MED12L MED13L MED28 MED29 MEF2D MEGF9 MEIS1 MESD MEST METTL16 METTL2A METTL2B MEX3A MEX3B MFAP3 MFN2 MGA MGAT4A MGAT5 MGP MIA3 MICAL3 MIDN MIEF1 MIER1 MIER3 MIGA2 MINDY2 MIS12 MITF MKI67 MLEC MLLT10 MLLT6 MMACHC MME MMP1 MMP14 MMP16 MNT MOAP1 MOB1A MOB1B MOB4 MON2 MORC2 MORF4L1 MORF4L2 MORN4 MOSMO MPHOSPH9 MPRIP MPV17 MPZL1 MRE11 MRGBP MRPL33 MRPL57 MRPS24 MRPS25 MRPS35 MRPS7 MRS2 MRTFB MS4A1 MSI2 MSL1 MSL2 MSN MSRB3 MTAP MTERF4 MTF1 MTHFR MTMR2 MTMR3 MTMR6 MTOR MTR MTURN MXD1 MXD4 MYB MYBL1 MYEF2 MYLIP MYO10 MYO1C MYO5A N4BP1 N4BP2 N4BP3 NAA25 NAA60 NABP2 NADK NALF2 NANOS1 NAP1L1 NAP1L2 NAP1L4 NAP1L5 NAPA NAPEPLD NARS1 NBN NBPF3 NCBP3 NCK1 NCKAP5 NCKIPSD NDEL1 NDFIP1 NDFIP2 NDST3 NDUFA1 NDUFB3 NDUFB5 NDUFC1 NDUFC2 NECAP2 NECTIN1 NEDD4 NEDD9 NEFH NEGR1 NET1 NEU3 NEXMIF NFAT5 NFATC2 NFATC3 NFE2L1 NFIB NFS1 NFYB NFYC NGRN NHLRC2 NHLRC3 NHS NHSL1 NHSL3 NIPA1 NIPAL4 NKTR NLK NLN NNT NOAZFP NOL10 NOM1 NOTCH2 NOTCH3 NOVA1 NPC2 NPNT NPR3 NPTX1 NR2C2 NR2C2AP NR3C1 NRP1 NRXN3 NSD2 NSL1 NSMCE3 NSMCE4A NSUN4 NSUN7 NUDT21 NUFIP2 NUP160 NUP35 NUP58 NUS1 NXPH1 OAS2 OAS3 OCRL ODC1 OLFM1 ONECUT2 OPA3 OPHN1 ORAI3 OSBPL10 OSBPL2 OSBPL3 OSBPL5 OSBPL8 OSGIN2 OSTM1 OTUB2 OTUD4 OXCT1 OXR1 OXSR1 P2RX4 PABIR3 PABPC3 PABPN1 PAG1 PAICS PAIP1 PAIP2 PAK2 PALLD PALS1 PANK3 PAPOLA PAPOLG PAPSS1 PAQR3 PARD3B PARP1 PARP4 PARP9 PAX8 PAXBP1 PAXIP1 PBX1 PBX3 PBXIP1 PCDH10 PCDH11X PCDH11Y PCDH7 PCDHA1 PCDHA10 PCDHA11 PCDHA12 PCDHA13 PCDHA2 PCDHA3 PCDHA4 PCDHA5 PCDHA6 PCDHA7 PCDHA8 PCDHA9 PCDHAC1 PCDHAC2 PCDHGA1 PCDHGA10 PCDHGA11 PCDHGA12 PCDHGA2 PCDHGA3 PCDHGA4 PCDHGA5 PCDHGA6 PCDHGA7 PCDHGA8 PCDHGA9 PCDHGB1 PCDHGB2 PCDHGB3 PCDHGB4 PCDHGB5 PCDHGB6 PCDHGB7 PCDHGC3 PCDHGC4 PCDHGC5 PCGF3 PCMTD1 PCNX1 PCSK9 PDAP1 PDCD10 PDCD6IP PDCD7 PDCL PDE4A PDE4B PDE4DIP PDE6B PDE8A PDGFA PDGFD PDIA6 PDIK1L PDP1 PDP2 PDPK1 PDXK PEG10 PELI1 PER2 PEX1 PEX11B PEX13 PFDN6 PFKFB2 PFN2 PGAM1 PGAP1 PGGT1B PGPEP1 PHACTR2 PHACTR4 PHC1 PHC2 PHC3 PHETA2 PHF10 PHF12 PHF2 PHF20 PHIP PHLDA1 PHTF2 PI15 PI4K2A PIAS2 PIBF1 PIEZO2 PIGA PIGO PIK3C2B PIK3CD PIK3R1 PIP4P2 PITPNA PITPNB PITPNM2 PKDCC PKIA PKP1 PLCG1 PLCL2 PLEKHA2 PLEKHA3 PLEKHA6 PLEKHB2 PLEKHM2 PLIN3 PLOD2 PLPP3 PLSCR1 PLSCR4 PLXDC2 PLXNA3 PLXNB2 PLXNC1 PLXND1 PM20D2 PNKD PNO1 PNP PNRC2 PODXL POFUT1 POGZ POLDIP3 POLR1F POLR2G POLR3H POMT2 POU2F1 POU3F2 PPFIA1 PPFIBP1 PPIA PPIL1 PPM1B PPM1D PPM1E PPM1F PPM1H PPME1 PPP1R12B PPP1R13B PPP1R15B PPP1R2 PPP1R26 PPP1R2B PPP1R3D PPP1R8 PPP2R2A PPP2R5E PPP3CB PPP3R1 PPP4R3B PPP6C PPT1 PPTC7 PRC1 PRDM1 PRDM10 PRDM11 PRDM2 PRDM5 PRDX6 PRELID3B PRICKLE2 PRKAA2 PRKAB2 PRKACB PRKAR2A PRKCH PRKCQ PRKRIP1 PRKX PRLR PRMT6 PROM2 PRP4K PRPF38A PRPS1 PRR13 PRR14L PRR15 PRRC1 PRRC2B PRRX1 PRUNE1 PSAP PSD3 PSIP1 PSMA4 PSMD11 PSMF1 PSPH PTAR1 PTBP3 PTCD3 PTEN PTGR3 PTGS1 PTK2 PTPA PTPN1 PTPN11 PTPN12 PTPN3 PTPRJ PTPRK PTPRM PTS PURA PURB PWP2 PXDN PXN PXYLP1 PYGB QKI QSER1 QSOX2 RAB11FIP2 RAB11FIP5 RAB14 RAB15 RAB18 RAB1A RAB22A RAB23 RAB27A RAB30 RAB31 RAB32 RAB36 RAB3A RAB3GAP1 RAB4A RAB7A RAD23B RAD50 RAD51 RAD54L RAI14 RALA RALGAPA1 RANBP10 RANBP2 RANBP6 RAP1B RAP2A RAPGEF1 RAPGEF2 RAPH1 RASGRP1 RASSF1 RASSF5 RASSF8 RB1 RBBP6 RBBP7 RBFOX2 RBM14-RBM4 RBM19 RBM23 RBM24 RBM26 RBM4 RBM45 RBM4B RBM5 RBMS1 RBPJ RBPMS RBPMS2 RBSN RBX1 RC3H2 RCAN1 RCC2 RCL1 RCOR1 RDX RECK RETREG1 REV1 REV3L RFK RFX5 RFX7 RGL1 RGMB RGS4 RGS6 RHOBTB3 RHOT2 RHOU RICTOR RIGI RILPL1 RIMOC1 RIMS3 RIMS4 RIT1 RLIM RMP64 RNF135 RNF141 RNF144A RNF144B RNF149 RNF150 RNF169 RNF2 RNF20 RNF213 RNF215 RNF24 RNF4 RNF44 RNFT2 RNGTT RNMT RNPS1 RPE RPL17-C18orf32 RPL28 RPL37 RPRD1B RPRD2 RPS23 RPS6KB1 RPTOR RREB1 RRM2 RRP12 RSBN1 RSBN1L RSF1 RSRC2 RTF1 RTL6 RTN1 RTN3 RTTN RUBCN RUNDC1 RUNX2 S100PBP S1PR3 SACK1D SACM1L SACS SAFB SAFB2 SAMD8 SAP130 SAR1A SARAF SATB1 SBK1 SC5D SCAF11 SCAI SCARB2 SCD SCD5 SCHIP1 SCLT1 SCOC SCRN1 SCUBE3 SDC1 SDC2 SDCBP SEC14L2 SEC22C SEC23A SEC23IP SEC24A SEC24B SEC24C SEC62 SECISBP2 SECISBP2L SEH1L SELENBP1 SELENOF SELENOI SELENOT SEMA3C SEMA4C SEMA4G SEMA5A SEMA6D SENP7 SERBP1 SERINC1 SERINC3 SERPINB2 SERPINB5 SESN2 SESN3 SETD1A SETD5 SETD7 SF3A1 SF3A3 SF3B4 SF3B6 SFRP2 SFT2D3 SFXN1 SFXN5 SGPL1 SGTB SH3BGRL SH3BP4 SH3GLB1 SHANK2 SHLD2 SHMT1 SHPRH SHQ1 SHROOM2 SHTN1 SIKE1 SIM2 SIN3B SIPA1L2 SIRT1 SKA3 SKIC8 SKP1 SLAIN2 SLAMF6 SLAMF7 SLC10A7 SLC16A6 SLC19A1 SLC1A1 SLC1A2 SLC22A3 SLC25A1 SLC25A10 SLC25A13 SLC25A36 SLC25A37 SLC25A39 SLC25A43 SLC25A44 SLC25A53 SLC26A2 SLC27A5 SLC2A13 SLC2A3 SLC30A7 SLC31A1 SLC35A4 SLC35B4 SLC35E1 SLC35F5 SLC35F6 SLC36A1 SLC38A1 SLC39A10 SLC39A13 SLC39A14 SLC39A6 SLC39A8 SLC39A9 SLC40A1 SLC45A3 SLC46A1 SLC47A1 SLC4A4 SLC4A7 SLC5A3 SLC66A2 SLC66A3 SLC6A15 SLC6A6 SLC6A8 SLC6A9 SLC7A11 SLC7A2 SLC7A6 SLC7A6OS SLF1 SLFN5 SLITRK5 SLK SLTM SMAD2 SMAD7 SMARCA1 SMARCA2 SMARCA5 SMARCD1 SMC1A SMC2 SMCHD1 SMG7 SMIM13 SMOC1 SMOX SMURF1 SNAP23 SNAP25 SNAP29 SNAPC1 SNN SNRNP48 SNRPN SNTB2 SNURF SNX13 SNX19 SNX24 SNX29 SNX30 SNX4 SOBP SOCS1 SOCS3 SOCS4 SOCS5 SOCS7 SOD2 SORD SORT1 SOS2 SOWAHC SOX11 SOX3 SOX4 SOX6 SOX7 SP4 SPARC SPART SPATA2 SPATS2L SPCS2 SPECC1 SPICE1 SPIN4 SPOCK1 SPOCK3 SPOUT1 SPPL3 SPRED2 SPRY4 SPTSSA SQSTM1 SRCIN1 SREBF2 SRGAP1 SRGAP2 SRPK2 SRPRA SRSF1 SRSF10 SRSF11 SRSF2 SRSF7 SSBP3 SSR3 SSRP1 SSX3 STAC STAM STAMBP STAT3 STAT5B STIL STIM1 STK10 STK17B STK24 STK33 STK35 STK38L STK4 STMN1 STOX2 STRAP STX12 STX6 STYX SUB1 SUDS3 SUN2 SUSD5 SV2A SV2B SVIP SYBU SYDE2 SYK SYNCRIP SYNE3 SYNGAP1 SYNGR3 SYNJ2BP SYNM SYNPO SYNPR SYNRG TAB3 TADA2B TAF11 TAF13 TAF3 TAF9B TANGO6 TAOK1 TAPBP TASOR TBC1D19 TBC1D22B TBC1D24 TBC1D9B TBL1X TBL1XR1 TBX3 TCEA1 TCF12 TCF3 TCF4 TCF7L2 TCTA TDG TDRD1 TDRKH TDRP TEAD1 TEC TECPR2 TEDC1 TELO2 TENT4A TENT5A TERF2 TERF2IP TESMIN TET3 TEX2 TFAM TFAP2A TFG TFR2 TFRC TGFBR1 TGFBR3 TGFBRAP1 TGOLN2 THAP1 THBD THBS1 THBS2 THUMPD1 TIAM1 TIFA TIMP2 TIMP3 TIPARP TIPRL TK1 TLE3 TLK2 TLNRD1 TM2D2 TMBIM6 TMCC1 TMCO1 TMCO4 TMED5 TMED7 TMEM106B TMEM127 TMEM129 TMEM132B TMEM165 TMEM167A TMEM167B TMEM168 TMEM170B TMEM178B TMEM18 TMEM182 TMEM201 TMEM209 TMEM245 TMEM248 TMEM25 TMEM41A TMEM59 TMEM64 TMEM74B TMEM86A TMEM87A TMEM9B TMOD2 TMPO TMPRSS3 TMSB15B TNFAIP2 TNFRSF11B TNFRSF19 TNFRSF1B TNKS TNKS2 TNPO1 TNRC6A TNRC6B TNRC6C TOLLIP TOMM20 TOMM34 TOMM6 TOMM7 TOPBP1 TOX TP53BP2 TP53INP1 TP53INP2 TP63 TPBG TPD52L1 TPM3 TPRG1L TRABD2B TRAF2 TRAF4 TRAM1 TRAM2 TRAPPC10 TRAPPC6B TRIM14 TRIM2 TRIM35 TRIM36 TRIM4 TRIM62 TRPC1 TRPC4AP TRPS1 TRUB1 TSC1 TSC22D3 TSEN15 TSEN54 TSLIG2 TSPAN12 TSPAN13 TSPAN15 TSPAN17 TSPAN5 TTBK2 TTC31 TTC39A TTC39C TTC8 TTC9 TTF2 TTL TTLL12 TTPAL TUB TUBA1A TULP4 TWNK TXLNA TXLNB TXLNG TXNDC12 TXNDC16 U2SURP UBAP2 UBE2D1 UBE2D3 UBE2E3 UBE2G2 UBE2J1 UBE2J2 UBE2K UBE2N UBE2O UBE2V2 UBE2W UBE3B UBE4A UBN2 UBR1 UBR2 UBTD2 UBXN2A UGCG UHMK1 ULK2 ULK3 UNC13B UNKL UPF1 UQCC1 UQCR11 URGCP-MRPS24 USF3 USP14 USP15 USP21 USP31 USP32 USP34 USP35 USP36 USP4 USP40 USP47 USP48 USP5 USP53 USP54 USP6 USP6NL USP9X UST UTP14C UTP15 UTY VAMP3 VANGL1 VAPB VASH1 VAV2 VAV3 VCL VCPIP1 VDAC3 VEZF1 VEZT VGLL3 VGLL4 VKORC1L1 VMA21 VPS13A VPS13C VPS26C VPS36 VPS37A VPS52 VTI1B WARS2 WASF2 WASF3 WASL WBP1L WDCP WDFY3 WDR26 WDR35 WDR37 WDR4 WDR47 WDR48 WDR77 WDR82 WEE1 WFDC1 WFS1 WIPI2 WLS WNT10B WSB2 WWC2 WWC3 WWTR1 XBP1 XK XPO5 XRCC6 XRN1 YAP1 YEATS2 YIPF3 YOD1 YPEL3 YTHDC1 YTHDF3 YWHAG ZBED4 ZBED6 ZBTB24 ZBTB34 ZBTB37 ZBTB39 ZBTB40 ZBTB41 ZBTB43 ZBTB5 ZBTB7C ZBTB9 ZC2HC1C ZC3H11A ZC3H12C ZC3H6 ZC3H7B ZCCHC14 ZCCHC24 ZCCHC3 ZCCHC9 ZCRB1 ZDHHC17 ZDHHC21 ZDHHC9 ZEB2 ZFAND5 ZFHX3 ZFP30 ZFP36 ZFP36L2 ZFP90 ZFR ZFYVE16 ZHX1 ZIK1 ZKSCAN5 ZKSCAN8 ZMIZ1 ZMPSTE24 ZMYM2 ZNF100 ZNF12 ZNF148 ZNF181 ZNF197 ZNF207 ZNF211 ZNF22 ZNF236 ZNF24 ZNF25 ZNF260 ZNF264 ZNF275 ZNF280B ZNF280D ZNF3 ZNF302 ZNF317 ZNF326 ZNF333 ZNF341 ZNF362 ZNF367 ZNF385A ZNF385B ZNF395 ZNF417 ZNF431 ZNF460 ZNF483 ZNF506 ZNF518A ZNF530 ZNF543 ZNF547 ZNF572 ZNF584 ZNF594 ZNF605 ZNF614 ZNF615 ZNF616 ZNF618 ZNF623 ZNF624 ZNF629 ZNF652 ZNF655 ZNF697 ZNF70 ZNF704 ZNF71 ZNF711 ZNF714 ZNF74 ZNF75A ZNF772 ZNF776 ZNF780B ZNF83 ZNF91 ZNF93 ZNHIT3 ZNRF3 ZRANB1 ZSCAN12 ZSCAN22 ZSCAN31 ZSWIM4 ZXDB ZYX ZZEF1
